Source: Rummagene, which extracts columns of genes from supplementary tables. Genes are given as human symbols even where the study used another organism, and not in the table's order.

Genes (2442): A1CF AACS AANAT AATF ABCA1 ABCB9 ABCD2 ABCD4 ABCG1 ABL2 ABR ACAN ACER2 ACIN1 ACKR1 ACOD1 ACOX1 ACSF2 ACSF3 ACTC1 ACTN2 ACTN4 ACVR1 ACVR1B ACVR1C ACVRL1 ADA2 ADAD2 ADAM22 ADAM23 ADAMTS20 ADAMTS8 ADAMTSL4 ADARB1 ADARB2 ADAT1 ADAT2 ADAT3 ADGRB1 ADGRE1 ADGRG1 ADGRV1 ADH5 ADIG ADNP ADORA2A ADRB1 ADRB3 ADRM1 AEBP1 AEN AFAP1L2 AFDN AGGF1 AGK AGPAT1 AGPAT2 AGTR2 AHCTF1 AHR AHRR AIF1L AIFM1 AIFM2 AIFM3 AIMP1 AIMP2 AIPL1 AJAP1 AKAP11 AKAP13 AKAP17A AKAP4 AKIRIN2 AKR1C2 AKR1C3 AKTIP ALCAM ALDH1A2 ALDH1A3 ALDH6A1 ALDOC ALG1 ALMS1 ALOX12 ALOX15B ALX3 ALX4 AMBN AMH AMHR2 AMIGO1 AMIGO2 AMIGO3 AMOT AMOTL1 AMTN ANGPTL1 ANGPTL3 ANGPTL4 ANK1 ANLN ANOS1 ANTXR1 ANXA11 ANXA3 ANXA9 AOC3 AP1B1 AP1G1 AP1S1 AP1S2 AP1S3 AP2A1 AP2A2 AP2S1 AP3B1 AP3B2 APBA1 APBB1 APBB2 APC APH1A APH1B API5 APIP APLP1 APOA2 APOA5 APOC1 APOC2 APOL2 AQP3 ARC AREG ARFGEF1 ARFGEF2 ARHGAP27 ARHGAP4 ARHGAP5 ARHGDIA ARHGDIB ARHGEF11 ARHGEF12 ARHGEF16 ARHGEF17 ARHGEF18 ARHGEF2 ARHGEF3 ARHGEF6 ARHGEF7 ARHGEF9 ARNT2 ARR3 ARRB2 ART4 ARVCF ASAH2 ASB1 ASGR2 ASPN ASTN1 ATL1 ATP2A1 ATP2A2 ATP2C1 ATP4B ATP5F1A ATP5F1B ATP6V1H ATR AURKB AURKC AVPR1A AVPR1B AXIN1 AZU1 B3GALNT1 B3GNT5 B4GALNT2 B4GALT1 BABAM2 BAG1 BAG5 BAG6 BAMBI BANK1 BARD1 BARHL1 BARX1 BBS2 BBS4 BBS7 BBS9 BCAM BCAN BCAP29 BCAR1 BCL2L10 BCL2L12 BCL2L14 BCL2L15 BCL6B BCL7A BCL7B BCL7C BCL9L BECN1 BEX2 BFAR BICD2 BIN1 BIN3 BIRC6 BIRC7 BIVM BLCAP BLK BLOC1S3 BLOC1S6 BMP1 BMP10 BMP15 BMP3 BMP5 BMP6 BMP8A BMP8B BMPR1A BMPR1B BMPR2 BNIP1 BNIP3L BNIPL BOC BPIFC BRAF BRCA1 BST1 BTBD9 BTG2 BTG4 BYSL C1D C1QB C1QBP C1QC C1QL1 C1QL2 C1QL3 C1QL4 C1QTNF1 C1QTNF2 C1QTNF4 C1QTNF5 C1QTNF8 C1QTNF9 C1RL C2CD2 C2CD2L C2CD4A C2CD4B C3orf38 C4B C4BPA C4BPB C6 C8A C8B CACNA1C CACNB3 CACNB4 CADM2 CADM3 CADM4 CADPS CADPS2 CALCOCO2 CALY CAMK1D CAMK1G CAMK2D CAMK2G CAP1 CAPN10 CARD10 CARD11 CARD14 CARD16 CARD6 CARD8 CARD9 CASK CASP2 CASP4 CASP5 CASP6 CASS4 CAVIN2 CAVIN3 CBFA2T3 CBLL1 CBR1 CBY1 CCAR1 CCAR2 CCBE1 CCDC85B CCL25 CCL3L1 CCL4L1 CCM2 CCN1 CCN4 CCNB2 CCP110 CCR6 CD101 CD151 CD163L1 CD164L2 CD200R1 CD200R1L CD207 CD276 CD2AP CD2BP2 CD300A CD300C CD300E CD300LB CD300LD CD300LF CD300LG CD53 CD5L CD79A CD84 CD93 CD96 CD99L2 CDC42SE1 CDH10 CDH11 CDH12 CDH13 CDH15 CDH16 CDH17 CDH18 CDH19 CDH2 CDH20 CDH22 CDH23 CDH24 CDH26 CDH3 CDH4 CDH6 CDH7 CDH8 CDH9 CDHR1 CDHR2 CDHR3 CDHR4 CDHR5 CDIP1 CDK11A CDK5 CDKN2D CDON CDSN CEACAM1 CEACAM16 CEACAM18 CEACAM19 CEACAM3 CEACAM4 CEACAM5 CEACAM6 CEACAM7 CECR2 CELSR1 CELSR2 CELSR3 CENPV CER1 CERCAM CERK CERKL CES1 CETN2 CFD CFDP1 CFHR5 CFI CFL1 CFP CGREF1 CHAC1 CHD8 CHL1 CHPT1 CHRD CHRM1 CHRNA4 CHRNA7 CHRNB2 CHST10 CHST4 CIAPIN1 CIB1 CIB2 CIB3 CIB4 CIDEA CIDEB CIDEC CILK1 CISH CITED1 CITED2 CKAP2 CKLF CLCA2 CLCF1 CLCN5 CLDN1 CLDN10 CLDN12 CLDN14 CLDN15 CLDN16 CLDN17 CLDN18 CLDN19 CLDN20 CLDN22 CLDN3 CLDN4 CLDN5 CLDN6 CLDN7 CLDN8 CLEC10A CLEC4A CLEC4F CLEC7A CLINT1 CLK1 CLN3 CLN8 CLNK CLPTM1 CLPTM1L CLSTN1 CLSTN2 CLSTN3 CMAS CMTM1 CMTM2 CMTM5 CMTM7 CNMD CNOT9 CNR2 CNTFR CNTN1 CNTN3 CNTN4 CNTN5 CNTN6 CNTNAP2 CNTNAP4 CNTNAP5 CNTROB COL11A1 COL11A2 COL12A1 COL13A1 COL14A1 COL15A1 COL16A1 COL19A1 COL1A1 COL1A2 COL20A1 COL21A1 COL24A1 COL27A1 COL28A1 COL2A1 COL3A1 COL4A6 COL5A1 COL5A3 COL6A1 COL6A2 COL6A3 COL6A6 COL7A1 COL8A1 COL8A2 COL9A1 COLEC12 COLGALT1 COLGALT2 COMMD7 COMT COPG1 COPS9 CORO1C CPA3 CPLX2 CPLX3 CPLX4 CPS1 CPXM1 CPXM2 CRIP3 CRLF1 CRLF2 CRLF3 CRNN CRTAM CRYAA CSF2RA CSF2RB CSF3R CSKMT CSNK2B CSRNP1 CSRNP2 CSRNP3 CSTB CSTL1 CTBP1 CTBP2 CTF1 CTNNA1 CTNNA2 CTNNA3 CTNNAL1 CTNNBL1 CTNND1 CTNND2 CTSA CTSC CTSE CTSF CTSH CTSL CTSZ CUBN CUL2 CUL3 CUL4A CUTA CUZD1 CXADR CXCL16 CXCL17 CXCL2 CXCL3 CYBB CYCS CYFIP2 CYP1A1 CYP26A1 CYP26C1 CYP4F8 CYSLTR1 CYTH1 CYTH2 CYTH3 CYTIP CYTL1 DAB1 DAND5 DAP DAPK2 DAPK3 DAPL1 DBH DBNL DCAF1 DCBLD1 DCBLD2 DCC DCDC2 DCHS1 DCHS2 DDAH2 DDIAS DDIT3 DDIT4 DDR1 DDR2 DDX19B DDX20 DDX41 DEDD DEDD2 DEFA4 DEFB103A DEFB103B DEFB108B DEFB112 DEFB113 DEFB114 DEFB115 DEFB118 DEFB125 DEFB126 DEFB127 DEFB131A DEFB132 DEFB136 DEFB4A DENND1A DEPTOR DERL1 DFFA DFFB DGCR6 DGCR6L DGCR8 DGKA DGKB DGKD DGKE DGKG DGKH DGKI DGKZ DHCR24 DHRS2 DIAPH2 DIDO1 DLC1 DLG1 DLG5 DLL1 DLX1 DMBT1 DMP1 DNAJA3 DNAJB6 DNAJC5 DNASE1L3 DNASE2 DNER DNM1 DNM1L DNM2 DNM3 DOC2A DOC2B DOCK1 DOCK10 DOCK2 DOCK3 DOCK4 DOCK5 DOCK6 DOCK7 DOCK8 DOCK9 DPF1 DPF2 DPT DRAM1 DRD1 DRD2 DRD3 DRD4 DRD5 DSCAM DSCAML1 DSG2 DSP DUOX1 DUOX2 DUSP1 DUSP22 DUSP3 DUSP6 DYRK2 E2F2 EAF2 EBAG9 EBF3 EBI3 ECE1 ECM2 ECPAS ECT2 EDA EDA2R EDAR EDN3 EEF1A2 EEF1AKMT2 EEF1E1 EFNB1 EFNB2 EFS EGFL6 EGLN3 EHD1 EHD2 EHD4 EI24 EIF5A ELF1 ELF4 ELMO1 ELMO2 ELMO3 ELMOD1 ELMOD2 ELMOD3 EMC4 EMILIN1 EMILIN2 ENTPD2 EOMES EPCAM EPHA2 EPHA3 EPHA7 EPN1 EPN2 EPOR EPS15L1 ERAP1 ERAP2 ERBB3 ERBB4 ERBIN ERC1 ERCC2 ERCC3 ERCC4 ERCC5 ERCC6 ERCC6L ERCC8 EREG ERMAP ERN2 ERO1A ESAM ESPL1 ESS2 EVA1A EXO1 EXOC1 EXOC2 EXOC3 EXOC3L1 EXOC4 EXOC5 EXOC6 EXOC6B EXOC7 EXOC8 EXTL1 EYA1 EYA2 F8 FABP4 FAF1 FAF2 FAIM FAIM2 FAM234A FAM3B FAM3C FAM3D FANCA FANCB FANCC FANCE FANCF FANCI FANCL FANCM FASTK FASTKD1 FASTKD2 FASTKD3 FASTKD4 FASTKD5 FAT1 FAT2 FAT3 FAT4 FBF1 FBLIM1 FBLN7 FCER1G FCF1 FCGBP FCGRT FCHO1 FCHO2 FCHSD1 FCHSD2 FCMR FCN1 FCN2 FCN3 FCRL1 FCRL2 FCRL6 FCRLA FCRLB FEM1B FER FERMT1 FERMT2 FERMT3 FEZ2 FEZF2 FGB FGD1 FGD2 FGD3 FGD4 FGF10 FGF19 FGF4 FGG FKBP10 FKBP14 FKBP15 FKBP2 FKBP3 FKBP4 FKBP6 FKBP7 FKBP8 FKBP9 FKBPL FLI1 FLNA FLOT2 FLRT1 FLRT2 FLRT3 FLVCR1 FMOD FNBP1 FNBP1L FNDC3A FNDC3B FNTA FOLR1 FOSL1 FOXC2 FOXH1 FOXL2 FPR3 FRAT2 FREM1 FREM2 FREM3 FSCN2 FSCN3 FUT1 FUT3 FUT4 FUT8 FXR1 FXYD5 FYB1 FYRD1 G2E3 GAB2 GADD45B GAGE1 GAL GALNT16 GALNT2 GAP43 GAPT GAPVD1 GAS1 GAS2 GATA2 GATA6 GBP2 GBX2 GCGR GCH1 GCLC GCLM GCM2 GCNT2 GDF10 GDF15 GDF2 GDF3 GDF5 GDF6 GDF7 GDF9 GFRAL GFUS GHSR GIMAP1 GIMAP5 GIPC1 GJB6 GLI3 GLMN GLO1 GLRX2 GLRX3 GLYATL1 GMDS GML GNA12 GNA13 GNAI2 GNAO1 GNE GNL1 GP5 GPNMB GPR183 GPR65 GPX1 GRAMD4 GREM1 GREM2 GRID2 GRIK2 GSDMA GSPT1 GTPBP4 GULP1 GYPC GYPE GZMH HABP2 HAPLN1 HAPLN2 HAPLN3 HAPLN4 HASPIN HAVCR2 HAX1 HCAR2 HCFC1 HCFC2 HCRT HDAC3 HDAC4 HDAC5 HDAC6 HDAC7 HDAC9 HELLS HEPACAM HERPUD1 HES1 HINT1 HINT2 HIP1 HIP1R HIPK2 HIPK3 HIVEP1 HIVEP2 HIVEP3 HLA-A HLA-DOA HLA-DPA1 HLA-DPB1 HLA-F HM13 HOOK2 HOXA13 HOXA3 HOXB7 HPGD HPS4 HPX HRH3 HRH4 HSH2D HSPA9 HSPG2 HTATIP2 HTATSF1 HTR6 HTRA1 HTRA2 HTT IBTK ICA1L ICAM4 ICAM5 ID1 ID3 IDE IER3 IFI16 IFI27 IFI27L1 IFI27L2 IFI30 IFI35 IFI44 IFI44L IFI6 IFIT1 IFIT1B IFIT2 IFIT3 IFIT5 IFITM1 IFITM2 IFITM3 IFITM5 IFNA10 IFNA13 IFNA14 IFNA16 IFNA17 IFNA4 IFNA5 IFNA6 IFNA7 IFNA8 IFNAR1 IFNE IFNK IFNL1 IFNL2 IFNLR1 IFNW1 IFRD1 IFRD2 IFT122 IFT140 IFT172 IFT27 IFT46 IFT52 IFT54 IFT57 IFT74 IFT80 IFT81 IFT88 IGBP1 IGDCC3 IGF2BP1 IGF2BP2 IGF2BP3 IGFBP7 IGFN1 IGLL1 IGSF1 IGSF10 IGSF11 IGSF22 IGSF3 IGSF5 IGSF6 IGSF8 IGSF9 IGSF9B IHH IK IKBIP IL13RA1 IL13RA2 IL17B IL17C IL17F IL17RB IL17RC IL17RD IL17RE IL17REL IL18BP IL18R1 IL18RAP IL19 IL1R2 IL1RAP IL1RAPL1 IL1RAPL2 IL20 IL20RA IL20RB IL21R IL22RA1 IL22RA2 IL26 IL27 IL27RA IL31 IL31RA IL32 IL33 IL34 IL36A IL36G IL36R IL36RN IL38 IL3RA IL4I1 ILDR1 ILDR2 ILF2 ILF3 ILK ILKAP IMPDH2 INCENP ING2 ING3 INHA INHBB INHBC INPP5D INPPL1 IP6K2 IRAK1 IRAK2 IRF2BP1 IRF2BP2 IRF3 IRF6 IRF7 IRF8 IRF9 IRGC IRGQ IRS2 ISG20 ISG20L2 ISLR ISLR2 ITCH ITFG2 ITGA10 ITGA11 ITGA7 ITGA8 ITGA9 ITGAD ITGB1BP1 ITGB1BP2 ITGB3BP ITGB5 ITGB6 ITGB8 ITGBL1 ITIH1 ITIH4 ITK ITPKB ITPR1 ITPR2 ITPR3 ITSN1 ITSN2 IZUMO1 JADE1 JAKMIP1 JAKMIP2 JAKMIP3 JAM2 JARID2 JMJD6 JMY JUP KALRN KAT5 KAT6A KAT6B KAT8 KCNH8 KCNIP3 KCNJ8 KCNMA1 KEL KIF13B KIFAP3 KIR2DL1 KIR2DL4 KIR2DS4 KIRREL2 KIT KLF1 KLF10 KLF11 KLF6 KLRC3 KLRC4 KLRF1 KLRG1 KLRK1 KMT2A KMT2C KMT2E KRT1 KRT18 KRT20 KYNU L1CAM LAIR2 LAMA1 LAMA2 LAMA3 LAMA4 LAMB1 LAMB2 LAMB3 LAMB4 LAMC2 LAMC3 LAMP2 LAMTOR5 LARGE2 LAT2 LATS2 LAX1 LBP LCP2 LDLR LDLRAP1 LEAP2 LECT2 LEFTY2 LEMD3 LENG1 LENG8 LENG9 LEPR LEPROTL1 LGALS12 LGALS4 LGALS7B LGI3 LIAS LIFR LILRA1 LILRA3 LILRA5 LILRA6 LILRB3 LILRB4 LILRB5 LIMS2 LIN7B LIN7C LIPA LLGL1 LLGL2 LMBR1L LMLN LMO7 LMTK1 LNP1 LOXL2 LPCAT2 LPP LPXN LRFN3 LRG1 LRIG1 LRIG2 LRIG3 LRIT1 LRIT2 LRIT3 LRP10 LRP12 LRP3 LRP4 LRP6 LRP8 LRR1 LRRC17 LRRK2 LRRN2 LRRN3 LRSAM1 LSAMP LSM14B LST1 LTA LTBP3 LTBP4 LTBR LTK LUC7L3 LY6E LY6G5C LY6G6F LY6H LY6K LY75 LY86 LY9 LYAR LYVE1 M6PR MADD MAEA MAEL MAGED1 MAGEH1 MAGI3 MAL MALL MAMDC2 MAMDC4 MAP1S MAP3K1 MAP3K10 MAP3K11 MAP3K12 MAP3K3 MAP3K7 MAP4K1 MAP4K2 MAP4K3 MAP4K4 MAP4K5 MAPDA MAPK13 MAPK7 MAPK8IP1 MAPK8IP2 MAPK9 MARCO MARK1 MARK2 MARK3 MARK4 MAS1 MASP1 MASP2 MAST1 MAST2 MAVS MB MBD4 MCF2 MCF2L MDC1 MDM4 MECOM MED1 MEF2A MEF2C MEGF10 MEN1 MERTK METTL1 METTL13 METTL14 MFGE8 MGST1 MIA3 MIB1 MICALL2 MICU1 MINDY3 MINDY4 MINK1 MITF MKKS MKNK1 MKNK2 MLF1 MLF2 MLXIPL MMD2 MMRN1 MNAT1 MNDA MNT MOAP1 MOV10 MOV10L1 MPEG1 MPL MPP1 MPZL2 MPZL3 MR1 MRAP MRAP2 MRC1 MRC2 MRGPRX1 MRM3 MRPL41 MRPS30 MRTFA MSH6 MSLN MSR1 MST1 MSTN MSX1 MSX2 MTCH1 MTFP1 MTSS1 MUC5B MUL1 MYADM MYADML2 MYBPC1 MYBPC3 MYBPH MYH10 MYH9 MYL1 MYL11 MYLK2 MYO18A MYO1E MYO6 MZF1 NACC1 NAE1 NAIF1 NANS NCAM2 NCAN NCF1 NCK1 NCK2 NCKAP1 NCOA6 NCS1 NCSTN NDN NDRG1 NDUFS1 NDUFS3 NECAP1 NECAP2 NECTIN1 NECTIN2 NECTIN3 NECTIN4 NEDD4L NEDD9 NEGR1 NEIL2 NEIL3 NEK11 NEK6 NELFCD NELL1 NELL2 NEO1 NET1 NF1 NF2 NFAM1 NFASC NFATC2 NFATC2IP NFATC3 NFATC4 NFE2 NFE2L1 NFE2L3 NFIL3 NFKBIB NFKBID NFKBIZ NFX1 NGEF NID2 NINJ2 NISCH NKD2 NKTR NKX2-1 NKX2-3 NKX2-5 NKX2-6 NKX3-2 NLGN1 NLGN2 NLGN3 NLGN4X NLGN4Y NLK NLRC3 NLRP1 NLRP12 NLRP2 NME3 NME5 NME6 NMRK2 NOC3L NODAL NOG NOSTRIN NOX1 NOXA1 NOXO1 NPC1 NPHP1 NPHP4 NPHS1 NPM1 NPNT NPTN NPY5R NR1H3 NR1H4 NR4A1 NR4A2 NRAP NRCAM NRG3 NRP1 NRP2 NRTN NRXN1 NRXN2 NRXN3 NT5E NTM NTMT1 NTN1 NTSR1 NUAK2 NUDT2 NUMBL NUP62 NUP85 NUPR1 NUSAP1 OBSCN OLFM4 OLR1 OMD ONECUT1 ONECUT2 OPA1 OPCML OPHN1 OR1D2 ORM1 OSCAR OSMR OVOL2 OXSR1 OXTR P2RX1 P2RX4 P2RY12 PAAF1 PACS2 PACSIN1 PACSIN2 PACSIN3 PAFAH1B1 PAFAH1B3 PAFAH2 PAG1 PAK5 PANX1 PARD3 PARVA PARVB PARVG PATL1 PATZ1 PAWR PAX1 PAX3 PBX2 PBX4 PBXIP1 PCDH10 PCDH11X PCDH12 PCDH15 PCDH17 PCDH18 PCDH19 PCDH20 PCDH7 PCDH8 PCDH9 PCDHA6 PCDHB1 PCDHB10 PCDHB11 PCDHB12 PCDHB13 PCDHB14 PCDHB15 PCDHB16 PCDHB2 PCDHB3 PCDHB4 PCDHB5 PCDHB6 PCDHB7 PCDHB8 PCDHGA2 PCGF2 PCLO PCSK5 PCSK9 PDCD10 PDCD11 PDCD2L PDCD4 PDCD5 PDCD6IP PDCD7 PDCL3 PDE1B PDE3A PDE3B PDGFC PDGFD PDGFRA PDGFRL PDIA3 PDLIM5 PDLIM7 PDPN PDZD2 PEA15 PEAR1 PECR PERP PEX11A PF4V1 PFKFB1 PFKP PGAM1 PGAP2 PGAP6 PGGHG PGM5 PGP PHLDA1 PHLDA2 PHLPP1 PI4K2A PI4KB PICK1 PIDD1 PIGT PIK3CA PIK3CB PIK3CG PIK3R2 PIKFYVE PIM2 PIN1 PINK1 PITX1 PIWIL2 PIWIL3 PIWIL4 PKD1L1 PKHD1 PKM PKN1 PKN2 PKN3 PKNOX1 PKP1 PKP2 PKP4 PLA2G1B PLA2R1 PLAGL1 PLAGL2 PLCD4 PLCE1 PLD1 PLD2 PLEK PLEKHA1 PLEKHF1 PLEKHG2 PLEKHG5 PLK4 PLP2 PLPP1 PLXNA3 PLXNC1 PMF1 PMS2 PNN POC1A POC1B POC5 PODXL PODXL2 POLL POLR3A POLR3B POLR3C POLR3D POLR3F POLR3G POMP POU3F3 POU4F1 PPARA PPARD PPARGC1A PPFIBP1 PPIC PPID PPIE PPIF PPIG PPIH PPIL2 PPIL4 PPIL6 PPM1F PPP1R13B PPP1R13L PPP1R15A PPP1R17 PPP2CA PPP2CB PPP2R1A PPT1 PRAM1 PRC1 PRDX3 PRDX5 PREX1 PRG3 PRKAA2 PRKAB1 PRKAB2 PRKACA PRKACB PRKACG PRKAG2 PRKAG3 PRKAR2A PRKAR2B PRKCD PRKCG PRKCI PRKD2 PRLR PRNP PRODH PROK2 PROP1 PROS1 PROX1 PRPH2 PRRC2B PRRC2C PRSS16 PRUNE2 PSEN1 PSEN2 PSMA1 PSMA3 PSMA4 PSMA6 PSMA7 PSMA8 PSMB1 PSMB10 PSMB11 PSMB2 PSMB3 PSMB4 PSMB5 PSMB6 PSMB7 PSMC1 PSMC2 PSMC3 PSMC4 PSMC5 PSMD1 PSMD11 PSMD12 PSMD13 PSMD14 PSMD2 PSMD3 PSMD4 PSMD5 PSMD6 PSMD7 PSMD8 PSME1 PSME2 PSME3 PSME4 PSMF1 PSMG1 PSMG2 PSMG3 PSMG4 PSTPIP1 PTCD2 PTGES2 PTGFR PTGFRN PTGIR PTGIS PTGR1 PTGR2 PTK7 PTPN13 PTPRF PTPRH PTPRK PTPRM PTPRS PTPRT PTPRU PUF60 PVRIG PXDN PYCARD PYCR2 PYDC1 QTGAL RAB11A RAB11FIP3 RAB11FIP4 RAB13 RAB26 RAB34 RAB3B RAB3C RAB3D RAB4A RAB5A RAB5B RAB5C RAB7A RAB8A RABEP1 RABEP2 RABEPK RABGEF1 RAC2 RACGAP1 RAD21 RAD23B RAD9A RADIL RAET1E RAET1G RAET1L RALA RALBP1 RAMP2 RAMP3 RAPGEF3 RAPGEF4 RARG RASA1 RASGRF1 RASGRF2 RASGRP4 RASSF5 RB1CC1 RBCK1 RBM15 RBM25 RBM5 RBPJL REG3A REG3G RELB RELN RELT RFFL RFX1 RFX2 RFX3 RFX4 RFX6 RGMB RGS2 RHCE RHOT1 RHOT2 RIGI RIMS1 RIMS2 RIMS3 RIMS4 RIN1 RIN2 RIN3 RIPK1 RIPK3 RMDN3 RND1 RNF128 RNF130 RNF144B RNF216 RNF34 ROBO1 ROBO2 ROBO3 ROCK1 ROCK2 ROM1 ROPN1B RORA RPH3AL RPL11 RPS27L RPS3 RPS6KA1 RPS6KA2 RPS6KA3 RPS6KA4 RPS6KA5 RPS6KA6 RPSA RRAD RRAGA RRAGC RRM2B RS1 RSPH1 RSPH10B RSPH10B2 RSPH3 RSPH4A RSPH6A RSPH9 RTCB RTEL1 RTKN RTN3 RUFY1 RUNX3 RXRA RYBP RYR2 S100A13 S100A14 S1PR1 S1PR3 SAAL1 SACS SAP30BP SART3 SATL1 SBNO2 SCAMP1 SCAMP5 SCARA5 SCARB1 SCARB2 SCARF1 SCARF2 SCD5 SCFD1 SCFD2 SCIN SCN2A SCRIB SCRN1 SDC3 SDCBP SDF2 SDF2L1 SDF4 SDK1 SDK2 SECTM1 SEMA3A SEMA3D SEMA3E SEMA3F SEMA3G SEMA4A SEMA4B SEMA4C SEMA4D SEMA4F SEMA4G SEMA5A SEMA6A SEMA7A SERINC3 SERPINA3 SERPIND1 SERPINF2 SERPINI1 SERPINI2 SGK1 SGK2 SGK3 SGMS1 SGPL1 SGPP1 SH3BP4 SH3GL1 SH3GL2 SH3GL3 SH3GLB1 SH3KBP1 SH3PXD2B SHB SHF SHH SHISA5 SIAH1 SIAH2 SIGIRR SIGLEC10 SIGLEC11 SIGLEC5 SIGLEC6 SIGLEC7 SIGLEC8 SIGLEC9 SIK1 SIK2 SIPA1 SIRPA SIRPG SIRT1 SIT1 SIVA1 SIX4 SKAP1 SKAP2 SKI SLA2 SLAMF7 SLC10A2 SLC13A2 SLC13A3 SLC15A2 SLC17A9 SLC1A1 SLC1A6 SLC20A1 SLC2A11 SLC4A1 SLC5A11 SLC5A2 SLC5A4 SLC5A9 SLC71A2 SLC75A1 SLC9A3 SLCO2A1 SLFN11 SLFN12 SLFN12L SLFN5 SLFNL1 SLIT1 SLIT2 SLIT3 SLK SLTM SLURP1 SMAD1 SMAD3 SMAD4 SMAD6 SMAD7 SMAD9 SMARCD2 SMO SMOC1 SMOC2 SMPD2 SMURF1 SMURF2 SNAP25 SNAP29 SNAPIN SNCB SNRK SNX1 SNX17 SNX2 SNX3 SNX6 SOAT1 SOCS4 SOCS5 SOCS6 SOCS7 SON SORBS3 SORL1 SORT1 SOS2 SOX18 SOX4 SOX7 SOX9 SP100 SP110 SPACA3 SPACA4 SPAM1 SPARC SPARCL1 SPAST SPATA3 SPATA4 SPG21 SPHK1 SPHK2 SPIN2B SPOCK1 SPON1 SPON2 SRA1 SRCIN1 SRF SRFBP1 SRGN SRPK2 SRPX SSPN SSX2IP STAB2 STAMBP STAR STAT2 STEAP2 STEAP3 STEAP4 STING1 STK17A STK3 STK38L STK4 STON1-GTF2A1L STON2 STRADB STX1A STX1B STX2 STX4 STXBP1 STXBP2 STXBP3 STXBP5 STXBP5L SUSD5 SVEP1 SYCN SYCP2 SYMPK SYNJ1 SYNRG SYTL1 SYTL2 SYTL4 SYVN1 TAB1 TAF8 TAF9B TAFA1 TAFA2 TAFA3 TAFA5 TAGAP TAOK2 TAPBP TAPBPL TARBP1 TAX1BP1 TAX1BP3 TBX3 TBX5 TBXAS1 TCF7L1 TCF7L2 TCIRG1 TCTN3 TEC TESC TEX11 TEX261 TFPT TGFB1I1 TGFBI TGFBR3 TGFBRAP1 THAP1 THAP12 THAP2 THAP3 THBS2 THBS3 THBS4 THEMIS THEMIS2 THOC1 THOC5 THOP1 THRA THYN1 TIAL1 TIAM1 TICAM1 TIGIT TIMD4 TIMM50 TIMP4 TINAG TIPARP TIPE2 TIPE3 TKTL1 TLCD2 TLE5 TLN2 TLR10 TLR6 TLX2 TM2D1 TMBIM6 TMEM102 TMEM161A TMEM8B TMIGD1 TMX1 TNC TNFAIP2 TNFAIP8 TNFRSF10C TNFRSF12A TNFRSF19 TNFRSF21 TNFSF15 TNIK TNIP1 TNIP2 TNIP3 TNN TNNI2 TNNT3 TNR TNS4 TNXB TOLLIP TOM1 TONSL TOP2B TOPORS TOX TP53AIP1 TP53BP2 TP53I3 TP53INP1 TP53RK TP63 TPBG TPD52L1 TRADD TRAF3IP2 TRAF4 TRAF7 TRAIP TRAP1 TRAT1 TREM1 TREM2 TREML1 TREML2 TREML4 TRIB1 TRIB3 TRIM32 TRIM33 TRIM35 TRIM39 TRIM69 TRIM72 TRIO TRIP10 TRIP12 TRIP6 TRO TROAP TRPM7 TRPV6 TSC2 TSPEAR TTC8 TTYH1 TUB TUBB4B TULP1 TWIST1 TXK TXLNA TXNDC17 TXNDC5 TYMP TYROBP UACA UBASH3A UBB UBE2Z UBE3A UBE3C UBE4B UBL7 UBP1 UBQLN1 UBR1 UBXN1 UCP1 ULBP1 ULBP2 ULBP3 UNC13A UNC13B UNC13C UNC13D UNC5A UNC5B UNC5C UNC5D USP14 USP17L5 USP20 USP33 USP9X USP9Y UTP11 VAMP3 VAMP7 VAV2 VAV3 VCAN VEGFC VEGFD VEZF1 VHL VLDLR VNN1 VPREB1 VPREB3 VPS33A VPS33B VPS45 VPS4A VSIG10 VSIG10L VSIG2 VSIG4 VTCN1 VTN WASF2 WFIKKN2 WNK2 WNK3 WNK4 WRN WSCD2 WT1 WWP1 WWP2 WWTR1 XAF1 XCR1 XG XIAP XIRP1 XK XKR3 XKR4 XKR5 XKR6 XKR7 XKR8 XKR9 XKRX XPA XPC XRCC2 YARS1 YKT6 YWHAE YWHAG YWHAZ ZBP1 ZBTB16 ZBTB32 ZC3H12A ZC3H15 ZC3H8 ZC3HC1 ZDHHC16 ZEB1 ZEB2 ZFAND5 ZFP36 ZFP91 ZFYVE16 ZIM2 ZNF148 ZNF219 ZNF287 ZNF3 ZNF443 ZNF675 ZWILCH ZYX
Column: 1471-2148-12-10-S1.XLS-Sheet1-Unnamed_21

Paper: PMC3347981 (part 3 of 3)
